Paper: PMC11542775
Gene lists read by software from the paper's tables and supplementary files (Rummagene). Names were converted to human gene symbols, whatever the organism studied; row order is not kept.

Column: pone.0305803.s006.xlsx-Table_S1-Japnanese_dataset_identified_genes
Genes (26): ABHD16A, AGER, AGPAT1, ATP6V1G2, BAG6, C4B, DDAH2, FAM13A, GPSM3, HLA-C, HLA-DQA1, HLA-DQA2, HLA-DQB1, HLA-DQB2, HLA-DRB5, LY6G6C, LY6G6F, LY6G6F-LY6G6D, MPIG6B, NOTCH4, PBX2, PRRC2A, RNF5, SKIC2, TNXB, TWIST2

Column: pone.0305803.s006.xlsx-Table_S1-Unnamed_1
Genes (25): ABHD16A, AGER, AGPAT1, ATP6V1G2, BAG6, C4B, DDAH2, FAM13A, GPSM3, HLA-C, HLA-DQA1, HLA-DQA2, HLA-DQB1, HLA-DQB2, HLA-DRB5, LY6G6C, LY6G6F, MPIG6B, NOTCH4, PBX2, PRRC2A, RNF5, SKIC2, TNXB, TWIST2

Column: pone.0305803.s006.xlsx-Table_S1-Unnamed_8
Genes (27): ABHD16A, AGER, AGPAT1, ATP6V1G2, BAG6, C4B, DDAH2, FAM13A, FNDC3A, GPSM3, HLA-C, HLA-DQA1, HLA-DQA2, HLA-DQB1, HLA-DQB2, HLA-DRB5, LY6G6C, LY6G6F, LY6G6F-LY6G6D, MPIG6B, NOTCH4, PBX2, PRRC2A, RNF5, SKIC2, TNXB, TWIST2

Column: pone.0305803.s006.xlsx-Table_S2-European_dataset_identified_genes
Genes (79): ABHD16A, ADAM19, ADAMTS7, ADGRG6, AGER, AGPAT1, AIF1, APOM, ATF6B, ATP13A2, ATP6V1G2, ATP8B4, BAG6, BRD2, BTNL2, C4B, C6orf47, CAMK1D, CDC123, CFDP1, CLIC1, COPS2, CROCC, CSNK2B, DDAH2, DPY19L1, EMP2, FAM13A, FAM227B, FBXL22, FGF7, FTO, GPANK1, GPSM3, HERC1, HLA-C, HLA-DMA, HLA-DMB, HLA-DOB, HLA-DQA1, HLA-DQA2, HLA-DQB1, HLA-DQB2, HLA-DRB5, INTS12, LTBP4, LY6G5B, LY6G6C, LY6G6F, LY6G6F-LY6G6D, MAP3K1, MFAP2, MIER3, MPIG6B, MSH5, NBPF1, NFKBIL1, NIPAL4, NOTCH4, NPNT, PADI2, PBX2, PRRC2A, PRRT1, PSMB9, RARB, RNF5, SDHB, SECISBP2L, SETD9, SFTA2, SKIC2, TAP2, THSD4, TMEM170A, TNXB, TSBP1, TWIST2, VARS2

Column: pone.0305803.s006.xlsx-Table_S2-Unnamed_1; pone.0305803.s006.xlsx-Table_S4-Unnamed_2; pone.0305803.s006.xlsx-Table_S5-Unnamed_1
Genes (78): ABHD16A, ADAM19, ADAMTS7, ADGRG6, AGER, AGPAT1, AIF1, APOM, ATF6B, ATP13A2, ATP6V1G2, ATP8B4, BAG6, BRD2, BTNL2, C4B, C6orf47, CAMK1D, CDC123, CFDP1, CLIC1, COPS2, CROCC, CSNK2B, DDAH2, DPY19L1, EMP2, FAM13A, FAM227B, FBXL22, FGF7, FTO, GPANK1, GPSM3, HERC1, HLA-C, HLA-DMA, HLA-DMB, HLA-DOB, HLA-DQA1, HLA-DQA2, HLA-DQB1, HLA-DQB2, HLA-DRB5, INTS12, LTBP4, LY6G5B, LY6G6C, LY6G6F, MAP3K1, MFAP2, MIER3, MPIG6B, MSH5, NBPF1, NFKBIL1, NIPAL4, NOTCH4, NPNT, PADI2, PBX2, PRRC2A, PRRT1, PSMB9, RARB, RNF5, SDHB, SECISBP2L, SETD9, SFTA2, SKIC2, TAP2, THSD4, TMEM170A, TNXB, TSBP1, TWIST2, VARS2

Column: pone.0305803.s006.xlsx-Table_S2-Unnamed_8
Genes (80): ABHD16A, ADAM19, ADAMTS7, ADGRG6, AGER, AGPAT1, AIF1, APOM, ATF6B, ATP13A2, ATP6V1G2, ATP8B4, BAG6, BRD2, BTNL2, C4B, C6orf47, CAMK1D, CDC123, CFDP1, CLIC1, COPS2, CROCC, CSNK2B, DDAH2, DPY19L1, EMP2, FAM13A, FAM227B, FBXL22, FGF7, FNDC3A, FTO, GPANK1, GPSM3, HERC1, HLA-C, HLA-DMA, HLA-DMB, HLA-DOB, HLA-DQA1, HLA-DQA2, HLA-DQB1, HLA-DQB2, HLA-DRB5, INTS12, LTBP4, LY6G5B, LY6G6C, LY6G6F, LY6G6F-LY6G6D, MAP3K1, MFAP2, MIER3, MPIG6B, MSH5, NBPF1, NFKBIL1, NIPAL4, NOTCH4, NPNT, PADI2, PBX2, PRRC2A, PRRT1, PSMB9, RARB, RNF5, SDHB, SECISBP2L, SETD9, SFTA2, SKIC2, TAP2, THSD4, TMEM170A, TNXB, TSBP1, TWIST2, VARS2

Column: pone.0305803.s006.xlsx-Table_S3-Meta_analysis_identified_genes; pone.0305803.s006.xlsx-Table_S3-Unnamed_1; pone.0305803.s006.xlsx-Table_S5-Comparative_analysis_of_meta_analysis_results_with_all_cohorts
Genes (65): ABHD16A, ADAM19, ADGRG6, AGER, AGPAT1, AIF1, APOM, ASTN2, ATF6B, ATP13A2, ATP8B4, BAG6, BRD2, C4A, C4B, C6orf47, CAMK1D, CCHCR1, CDC123, CFDP1, COPS2, CROCC, CSNK2B, EMP2, FAM13A, FAM227B, FGF7, GALK2, GGT7, GPANK1, GPSM3, GSS, HLA-C, HLA-DMA, HLA-DMB, HLA-DQA2, HLA-DQB2, ITCH, LY6G5B, LY6G5C, MAP1LC3A, MFAP2, MMP15, NBPF1, NCOA6, NIPAL4, NOTCH4, PADI2, PBX2, PIGU, PRRC2A, PSMB9, RNF5, SDHB, SECISBP2L, SFTA2, SKIC2, SPMIP8, THSD4, TIGD2, TMEM170A, TP53INP2, TRPC4AP, TWIST2, VARS2

Column: pone.0305803.s006.xlsx-Table_S3-Unnamed_8
Genes (66): ABHD16A, ADAM19, ADGRG6, AGER, AGPAT1, AIF1, APOM, ASTN2, ATF6B, ATP13A2, ATP8B4, BAG6, BRD2, C4A, C4B, C6orf47, CAMK1D, CCHCR1, CDC123, CFDP1, COPS2, CROCC, CSNK2B, EMP2, FAM13A, FAM227B, FGF7, FNDC3A, GALK2, GGT7, GPANK1, GPSM3, GSS, HLA-C, HLA-DMA, HLA-DMB, HLA-DQA2, HLA-DQB2, ITCH, LY6G5B, LY6G5C, MAP1LC3A, MFAP2, MMP15, NBPF1, NCOA6, NIPAL4, NOTCH4, PADI2, PBX2, PIGU, PRRC2A, PSMB9, RNF5, SDHB, SECISBP2L, SFTA2, SKIC2, SPMIP8, THSD4, TIGD2, TMEM170A, TP53INP2, TRPC4AP, TWIST2, VARS2

Column: pone.0305803.s006.xlsx-Table_S4-Comparative_analysis_of_Multi-Population_gene_prioritization_approach_results; pone.0305803.s006.xlsx-Table_S5-Unnamed_0; pone.0305803.s006.xlsx-Table_S5-Unnamed_3
Genes (44): ABHD16A, AGER, AGPAT1, ATP6V1G2, BAG6, C2, C4A, C4B, CYP21A2, DDAH2, DDX39B, EHMT2, FAM13A, FKBPL, GPSM3, HLA-B, HLA-C, HLA-DQA1, HLA-DQA2, HLA-DQB1, HLA-DQB2, HLA-DRB1, HLA-DRB5, HSPA1B, LST1, LTA, LY6G5B, LY6G5C, LY6G6C, LY6G6D, LY6G6F, MICB, MPIG6B, NOTCH4, PBX2, PRRC2A, PSORS1C1, PSORS1C2, RNF5, SKIC2, TIGD2, TNXB, TWIST2, ZBTB12

Column: pone.0305803.s006.xlsx-Table_S4-Unnamed_3
Genes (26): ABHD16A, AGER, AGPAT1, ATP6V1G2, BAG6, C4B, DDAH2, FAM13A, GPSM3, HLA-C, HLA-DQA1, HLA-DQA2, HLA-DQB1, HLA-DQB2, HLA-DRB5, LY6G5B, LY6G6C, LY6G6F, MPIG6B, NOTCH4, PBX2, PRRC2A, RNF5, SKIC2, TNXB, TWIST2

Column: pone.0305803.s006.xlsx-Table_S5-Unnamed_4
Genes (18): ABHD16A, AGER, AGPAT1, BAG6, C4A, C4B, FAM13A, GPSM3, HLA-C, HLA-DQA2, HLA-DQB2, LY6G5B, NOTCH4, PBX2, PRRC2A, RNF5, SKIC2, TWIST2

Column: pone.0305803.s006.xlsx-Table_S5-Unnamed_5; pone.0305803.s006.xlsx-Table_S5-Unnamed_6; pone.0305803.s006.xlsx-Table_S5-Unnamed_7
Genes (49): ABHD16A, ADAM19, ADGRG6, AGER, AGPAT1, AIF1, APOM, ATF6B, ATP13A2, ATP8B4, BAG6, BRD2, C4B, C6orf47, CAMK1D, CDC123, CFDP1, COPS2, CROCC, CSNK2B, EMP2, FAM13A, FAM227B, FGF7, GPANK1, GPSM3, HLA-C, HLA-DMA, HLA-DMB, HLA-DQA2, HLA-DQB2, LY6G5B, MFAP2, NBPF1, NIPAL4, NOTCH4, PADI2, PBX2, PRRC2A, PSMB9, RNF5, SDHB, SECISBP2L, SFTA2, SKIC2, THSD4, TMEM170A, TWIST2, VARS2

Column: pone.0305803.s006.xlsx-Table_S5-Unnamed_8
Genes (20): ABHD16A, AGER, AGPAT1, BAG6, C4A, C4B, FAM13A, GPSM3, HLA-C, HLA-DQA2, HLA-DQB2, LY6G5B, LY6G5C, NOTCH4, PBX2, PRRC2A, RNF5, SKIC2, TIGD2, TWIST2
